Paper: PMC6815957 (part 6 of 6)
Source: Rummagene, which extracts columns of genes from supplementary tables. Genes are given as human symbols even where the study used another organism, and not in the table's order.

Column: thnov09p6856s2.xlsx-Table_S14-Unnamed_232
Caption: Supplementary tables  Click here for additional data file
Genes (778): AARS1 ABAT ABCA3 ABCC1 ABCC11 ABCC12 ABCC6 ACD ACSF3 ACSM1 ACSM2A ACSM2B ACSM3 ACSM5 ADAD2 ADAMTS18 ADAT1 ADCY7 ADCY9 ADGRG1 ADGRG3 ADGRG5 AGRP AHSP AKTIP ALDOA ALG1 AMDHD2 AMFR ANKRD11 ANKS3 ANKS4B ANTKMT AP1G1 APOBR APRT AQP8 ARHGAP17 ARHGDIG ARL2BP ARL6IP1 ARMC5 ASPHD1 ATF7IP2 ATMIN ATP2A1 ATP2C2 ATP6V0C ATP6V0D1 ATXN1L ATXN2L AXIN1 B3GNT9 BAIAP3 BANP BBS2 BCAR1 BCKDK BCL7C BCO1 BEAN1 BFAR BICDL2 BMERB1 BOLA2 BOLA2B BRD7 BRICD5 C16orf46 C16orf54 C16orf78 C16orf82 C16orf86 C16orf89 C16orf90 C16orf95 C16orf96 C1QTNF8 CA5A CA7 CACNA1H CACNG3 CALB2 CAPN15 CAPNS2 CARHSP1 CARMIL2 CASKIN1 CBFA2T3 CBFB CBLN1 CCDC102A CCDC154 CCDC78 CCL17 CCL22 CCNF CCP110 CD19 CD2BP2 CDH1 CDH11 CDH13 CDH15 CDH16 CDH3 CDH5 CDH8 CDIP1 CDIPT CDK10 CDR2 CDT1 CDYL2 CEMP1 CENPN CENPT CEP20 CES1 CES2 CES3 CES4A CES5A CETP CFAP119 CFAP20 CFAP263 CFDP1 CHD9 CHMP1A CHP2 CHST4 CHST5 CHST6 CHTF18 CHTF8 CIAO2B CIAO3 CIAPIN1 CIBAR2 CIITA CKLF CKLF-CMTM1 CLCN7 CLDN6 CLDN9 CLEC16A CLEC18A CLEC18B CLEC18C CLEC3A CLMB CLN3 CMC2 CMIP CMTM1 CMTM2 CMTM3 CMTM4 CMTR2 CNEP1R1 CNGB1 CNOT1 CNTNAP4 COG4 COG7 COG8 COQ7 COQ9 CORO1A CORO7 CORO7-PAM16 COTL1 COX4I1 COX6A2 CPNE2 CPNE7 CPPED1 CRAMP1 CREBBP CRISPLD2 CRYM CSNK2A2 CTCF CTF1 CTRB1 CTRB2 CTRL CTU2 CX3CL1 CYB5B CYBA CYLD DBNDD1 DCTN5 DCTPP1 DCUN1D3 DDX19A DDX19B DDX28 DECR2 DEF8 DEXI DHODH DHX38 DNAAF1 DNAAF8 DNAH3 DNAJA2 DNAJA3 DNASE1 DNASE1L2 DOC2A DOK4 DPEP1 DPEP2 DPEP3 DRC4 DRC7 DUS2 DYNC1LI2 DYNLRB2 E2F4 E4F1 EARS2 ECI1 EDC4 EEF2K EEF2KMT EIF3C EIF3CL ELMO3 ELOB EMC8 EME2 EMP2 ENKD1 ERCC4 ERI2 ERN2 ESRP2 EXOC3L1 EXOSC6 FA2H FAHD1 FAM234A FANCA FBRS FBXL16 FBXL19 FBXL8 FBXO31 FCSK FHOD1 FIMP1 FLYWCH1 FLYWCH2 FOXC2 FOXF1 FOXL1 FTO FUS GABARAPL2 GALNS GAN GCSH GDE1 GDPD3 GFER GFOD2 GGA2 GINS2 GINS3 GLG1 GLIS2 GLYR1 GNAO1 GNG13 GNPTG GOT2 GP2 GPR139 GPRC5B GPT2 GREP1 GRIN2A GSE1 GSG1L GSPT1 GTF3C1 HAGH HAGHL HAPSTR1 HAS3 HBA1 HBA2 HBM HBQ1 HBZ HCFC1R1 HDIP1 HEATR3 HERPUD1 HIRIP3 HMOX2 HP HPR HS3ST2 HS3ST4 HS3ST6 HSBP1 HSD11B2 HSD17B2 HSD3B7 HSDL1 HSF4 HYDIN IFT140 IFT38 IGFALS IGSF6 IL17C IL21R IL27 IL32 IL34 IL4R INO80E IQCK IRF8 IRX3 IRX5 IRX6 IST1 ITFG1 ITGAD ITGAL ITGAM ITGAX ITPRIPL2 JMJD8 JPH3 KARS1 KAT8 KATNB1 KATNIP KCNG4 KCTD13 KCTD19 KCTD5 KDM8 KIAA0513 KIF22 KIFC3 KLHDC4 KLHL36 KNOP1 KRABD5 KREMEN2 LAT LCAT LCMT1 LDAF1 LDHD LITAF LMF1 LONP2 LPCAT2 LRRC36 LUC7L LYRM1 MAF MAP1LC3B MAPK3 MAPK8IP3 MARF1 MARVELD3 MATCAP1 MAZ MBTPS1 MC1R MCRIP2 MEAK7 MEFV MEIOB METRN METTL22 METTL26 METTL9 MGRN1 MLKL MLST8 MLYCD MMP15 MMP2 MMP25 MON1B MOSMO MPG MPHOSPH6 MPV17L MRPL28 MRPS34 MRTFB MSLN MSRB1 MT1A MT1B MT1E MT1F MT1G MT1H MT1M MT1X MT2A MT3 MT4 MTHFSD MTSS2 MVD MVP MYH11 MYL11 MYLK3 N4BP1 NAA60 NAE1 NAGPA NDE1 NDRG4 NDUFAB1 NDUFB10 NECAB2 NETO2 NFAT5 NFATC2IP NFATC3 NHERF2 NHLRC4 NIP7 NKD1 NLRC3 NLRC5 NME3 NME4 NMRAL1 NOB1 NOD2 NOL3 NOMO1 NOMO2 NOMO3 NOXO1 NPIPB3 NPRL3 NPW NQO1 NRN1L NSMCE1 NTAN1 NTHL1 NTN3 NUBP1 NUBP2 NUDT16L1 NUDT21 NUDT7 NUP93 NUPR1 NUTF2 OGFOD1 OR1F1 OR2C1 ORAI3 ORC6 OSGIN1 OTOA PABPN1L PAGR1 PALB2 PAM16 PAQR4 PARD6A PARN PDF PDIA2 PDILT PDP2 PDPK1 PDPR PDXDC1 PDZD9 PGAP6 PGP PHAF1 PHKB PHKG2 PHLPP2 PIEZO1 PIGQ PKD1 PKD1L2 PKD1L3 PKMYT1 PLA2G10 PLA2G15 PLCG2 PLEKHG4 PLK1 PLLP PMFBP1 PMM2 POLR2C POLR3E POLR3K PPL PPP4C PRDM7 PRKCB PRM1 PRM2 PRM3 PRMT7 PRR14 PRR35 PRRT2 PRSS21 PRSS22 PRSS27 PRSS33 PRSS36 PRSS41 PRSS53 PRSS54 PRSS8 PSKH1 PSMB10 PSMD7 PSME3IP1 PTX4 PYCARD PYDC1 QPRT RAB11FIP3 RAB26 RAB40C RABEP2 RANBP10 RBBP6 RBFOX1 RBL2 RFWD3 RGS11 RHBDF1 RHBDL1 RHOT2 RIPOR1 RMI2 RNF151 RNF166 RNF40 RNPS1 ROGDI RPGRIP1L RPL13 RPL3L RPS15A RPS2 RPUSD1 RRAD RRN3 RSL1D1 RSPRY1 RUSF1 SALL1 SBK1 SCNN1B SCNN1G SDR42E1 SEC14L5 SEPHS2 SEPTIN1 SEPTIN12 SETD1A SETD6 SEZ6L2 SF3B3 SGF29 SH2B1 SHCBP1 SHISA9 SIAH1 SLC12A3 SLC12A4 SLC22A31 SLC38A7 SLC38A8 SLC5A11 SLC5A2 SLC6A2 SLC7A5 SLC7A6 SLC7A6OS SLC9A5 SLX1A SLX1B SLX4 SMG1 SMPD3 SNAI3 SNN SNRNP25 SNTB2 SNX20 SNX29 SOCS1 SOX8 SPATA2L SPATA33 SPG7 SPIRE2 SPMIP8 SPN SPNS1 SPSB3 SRCAP SRL SRRM2 SSTR5 ST3GAL2 STUB1 STX1B STX4 SULT1A1 SULT1A2 SULT1A3 SULT1A4 SYCE1L SYNGR3 SYT17 TAF1C TANGO6 TAOK2 TAT TBC1D10B TBC1D24 TBL3 TBX6 TCF25 TEDC2 TEKT5 TELO2 TENT4B TERB1 TERF2 TERF2IP TFAP4 TGFB1I1 THAP11 THOC6 THUMPD1 TIGD7 TK2 TLCD3B TMC5 TMC7 TMED6 TMEM114 TMEM170A TMEM186 TMEM204 TMEM208 TMEM219 TMEM231 TNFRSF12A TNFRSF17 TNP2 TNRC6A TOX3 TP53TG3 TP53TG3B TP53TG3C TPPP3 TPSAB1 TPSB2 TPSD1 TPSG1 TRADD TRAF7 TRAP1 TRAPPC2L TRIM72 TSC2 TSNAXIP1 TSR3 TUBB3 TUFM TVP23A TXNDC11 TXNL4B UBALD1 UBE2I UBFD1 UBN1 UMOD UNKL UQCC4 UQCRC2 USB1 USP10 USP31 USP7 UTP4 VAC14 VASN VAT1L VKORC1 VPS35 VPS35L VPS4A VPS9D1 VWA3A WDR24 WDR59 WDR90 WFDC1 WFIKKN1 WWOX WWP2 XPO6 XYLT1 YPEL3 ZC3H18 ZC3H7A ZCCHC14 ZDHHC1 ZDHHC7 ZFHX3 ZFP1 ZFP90 ZFPM1 ZG16 ZG16B ZKSCAN2 ZNF174 ZNF19 ZNF200 ZNF205 ZNF213 ZNF23 ZNF263 ZNF267 ZNF276 ZNF319 ZNF423 ZNF469 ZNF48 ZNF500 ZNF597 ZNF598 ZNF629 ZNF646 ZNF668 ZNF688 ZNF689 ZNF747 ZNF75A ZNF764 ZNF768 ZNF771 ZNF778 ZNF785 ZNF821 ZNF843 ZNRF1 ZP2 ZSCAN10 ZSCAN32
